Paper: PMC8430835
Source: Rummagene, which extracts columns of genes from supplementary tables. Genes are given as human symbols even where the study used another organism, and not in the table's order.

Column: fgene-12-693259.nxml--Unnamed_2
Caption: It has been reported that various miRNAs are involved in PTX-resistance of ovarian cancer (**Table 2**)  MiRNAs and paclitaxel resistance in ovarian cancerAPAF1CIC, ING5E-cadherin, N-cadherinXIAPEMTDKK1CD97NOTCH3TRIM27SIK2
Genes (6): APAF1, DKK1, NOTCH3, SIK2, TRIM27, XIAP
